Paper: PMC10156823
Gene lists read by software from the paper's tables and supplementary files (Rummagene). Names were converted to human gene symbols, whatever the organism studied; row order is not kept.

Column: 41467_2023_37477_MOESM4_ESM.xlsx-SupplementaryFig15-feature
Genes (182): LEF1 KRTAP16-1 ARPP21 TG TNRC6C MPO CD8A MAPK8IP3 TCF4 ANK3 VCAM1 BACH2 AREG RBM47 SNCA DPP8 SLC4A1 TAFA2 BMP6 SCRT1 PTH2R PROS1 SUGT1 ACSM3 ITGB5 SOX6 PHF13 LTB PABPC1 VCAN MAZ KLRF1 NKAIN2 PAG1 RAPGEF5 TSPAN2 NELL2 CEMIP2 GZMH CPAMD8 HARS1 PCDH9 A4GALT PAX5 PYHIN1 RPS29 CA13 AFF3 DRGX ZNF385D SYNE2 MAML2 HBA1 RPS26 MTSS1 SLC30A10 ZBTB16 CDK14 MS4A1 EBF1 CCDC50 RORA CDK6 AHSP RPS10 GSK3A INTS9 TCF7L2 PIGQ ITGB1 NFIA MS4A7 ACTN1 SLC8A1 RCSD1 PTPRS ARHGAP26 NPRL3 A2M APP PRF1 COL19A1 RFWD3 NRP1 CST3 CAP1 TANC2 CCL5 RETREG1 THEMIS SLAIN2 LINGO2 HBB GNG7 SLC25A37 MZB1 BANK1 HBM MRPL10 SPON2 GUCY1B1 C1S TRIM41 ANK1 HDC GPBP1 SHLD1 CAMK4 SLC25A21 TSHZ2 SSBP2 SH2D4B CD74 OSBPL10 PDZD8 IL7R BEGAIN ALCAM JUN TGFBR3 CD36 CSF1 NAMPT ATXN7L3 CEMIP RAB3D KCNK16 SPTA1 ADTRP FHIT ERG MPHOSPH9 ARHGAP24 IRF8 NCAM1 HLA-F GNLY MGST2 KDM2B PINLYP ZFP36 CDC14A PDE3B CRACD ATP8B4 JCHAIN CA1 TXNDC5 TXK DUSP2 PRKCA COPS4 EIF5A RYR3 CAMSAP1 TSPAN5 HBD IL32 RNF220 USP3 FAM163B SAT1 ID2 IGLL1 HBA2 FCGR3A BNC2 BCL11B PYGB MT-CO3 BLK INPP4B GRB2 CD247 WDR37 ENSA RUNX2 CARNMT1 CALN1 CDC42BPA ADAM23 NKG7
